Source: Rummagene, which extracts columns of genes from supplementary tables. Genes are given as human symbols even where the study used another organism, and not in the table's order.

Genes (147): ACRBP AGMAT AKR7A3 ALOX5 ALS2CL ANKK1 ANKRD29 AOX1 APCDD1L AQP5 ARL9 ARVCF ATOH8 B3GNT9 BAIAP3 BEST4 BMI1 BMP8A C2CD4A C2CD4B C2orf81 C8orf58 CABIN1 CAV1 CDKL2 CELSR1 CLDN3 CLIP4 CLYBL COL23A1 CORO6 CRABP2 CRACR2B CRIP1 CRIP3 CXCL2 CYP1B1 DDN DHH DHRS3 DKK1 DLGAP3 DNAH10 DNAJC22 DRD4 EPOR ESAM EXD3 F12 FADS1 FAM169A FAM78B FAT4 FBXL22 FGF11 FJX1 FOXH1 GADD45G GAREM2 GDF7 GJA4 GPR19 GRAMD2A GRIK5 GRIN2C HAAO HCN4 HMCN1 IHH ITPKA KBTBD11 KCNAB3 KCNJ5 KCNK4 KIF16B KIFC2 KISS1R KRT19 KY LENG9 LHX4 LOXL4 LRATD1 LRRC56 MACROD1 MAGI2 MAP6D1 MDGA1 MEX3A MMP15 MOGAT1 MROH6 MTARC1 MYCBPAP NCR3LG1 NOTO NPB NPEPL1 NRTN NTN1 NUMBL OBSCN OTX1 OVOL1 PHLDA1 PHLDB3 PPM1J PTGER1 RAPGEFL1 RASD1 RFX8 RIPOR1 RSPH9 SAMD11 SH2B2 SH3BP2 SKOR1 SLC16A12 SLC27A3 SLC2A2 SLC45A3 SLITRK5 SOCS3 SORBS3 SPACA6 SPAG4 SPEF1 SPRN STAC3 STAT5A STUM SV2C TBCD TLL2 TMEM106A TNXB TP53INP2 TRIL TSPAN13 TTBK1 TUBB2B TXNRD1 UNKL VILL VWCE YBEY YPEL4
Column: pone.0278108.s004.xlsx-SDHB-RCC_GIST_or_PheoPGL-UCSC_REFGENE_NAME
Caption: 10.2%, and clustering of these probes separated out the different tissue types (Fig 4A, **S4 Table**)  Tumor-specific hypermethylation probes identified in SDHB-RCC, SDHB Pheo/PGL, and SDHB GIST tumors.(XLSX)  Click here for additional data file

Genes (80): ACRBP ADAM8 AKR7A3 ALS2CL AOX1 AQP5 ARB2A ARVCF B3GNT9 BEST4 C17orf107 CHRNE CLDN3 CLHC1 COL11A2 CORO6 CRIP1 CYP1B1 DDN DERL3 DHH DNAH10 DNMT3A DYSF EID3 EML3 ESAM FADS1 FAM169A FAT4 GAREM2 GDF7 GRAMD2A GRIN2C HAAO HAS3 HMCN1 HPDL HSF4 ISYNA1 KCNAB3 KCNJ5 KCNK4 KIF17 LRATD1 LRRC56 LRRC8D MAGI2 MAP6D1 MAPT MGLL MROH6 MTA2 MYCBPAP NOTO NRTN PAK6 PHLDB3 PPM1M PTPRM PYGL RAPGEFL1 RASD1 RFX8 RNF39 SAMD11 SKOR1 SLC16A12 SLC27A3 SORBS3 SP5 SPACA6 SV2C TMEM106A TP53INP2 TRIL TSSK3 TUBB2B TXNRD1 UNKL
Column: pone.0278108.s004.xlsx-Gene_List-Gene_List_2_probes_n_92

Genes (18): CCDC13 CNIH2 CYP26B1 HIC1 INHBB LHX4 MROH6 NPB PLCD1 PTGS2 SORBS3 SPAG17 TAMALIN THY1 TMEM106A VWC2 VWCE WDR86
Column: pone.0278108.s005.xlsx-50_probes_set-UCSC_REFGENE_NAME
Caption: 25 probes were selected by their p-value calculated by comparing CIMP to non-CIMP samples (**S5 Table**)  Selected methylated probe sets to identify and CIMP or HLRCC tumors.(XLSX)  Click here for additional data file

Genes (8): CCDC13 CYP26B1 INHBB PLCD1 PTGS2 SPAG17 VWC2 WDR86
Column: pone.0278108.s005.xlsx-HLRCC-UCSC_REFGENE_NAME

Genes (22): AOX1 B3GNT9 CNIH2 COXFA4L2 CRIP3 HIC1 KISS1R LHX4 MAGI2 MAP6D1 MROH6 NOTO NPB PRPH RAPGEFL1 SORBS3 TAMALIN THY1 TMEM106A TTBK1 TUBB2B VWCE
Column: pone.0278108.s005.xlsx-CIMP-UCSC_REFGENE_NAME

Genes (17): ADAP2 CAV1 CNIH2 CRIP3 CXCL1 DHH DNAJC18 EPHA4 HAAO KCNJ2 LDAH LHB MAP6D1 NPB POU3F2 RND2 SHC4
Column: pone.0278108.s005.xlsx-TCGA-based_probes_set-UCSC_REFGENE_NAME

Genes (2264): AADAT ABAT ABCA1 ABCA7 ABCB4 ABCC8 ABCG1 ABCG2 ABCG5 ABHD1 ABLIM3 ABTB3 ACCS ACE ACHE ACKR3 ACOT12 ACOT4 ACOXL ACP5 ACP7 ACRBP ACSL1 ACSL6 ACSS3 ACTA1 ACTN3 ACVRL1 ADAM11 ADAM32 ADAM33 ADAM8 ADAMTS1 ADAMTS10 ADAMTS18 ADAMTS7 ADAMTS8 ADAMTSL2 ADAMTSL4 ADAMTSL5 ADAP2 ADCY10 ADCY4 ADCY5 ADCY9 ADCYAP1 ADD2 ADGB ADGRA1 ADGRA2 ADGRB1 ADGRB2 ADIRF ADM2 ADM5 ADORA2B ADORA3 ADPRH ADRA2A AFAP1L1 AFDN AGAP1 AGAP2 AGMAT AGTR1 AHDC1 AHNAK2 AHRR AIFM3 AJAP1 AK5 AK7 AK8 AKAP12 AKAP19 AKR1E2 AKR7A3 ALDH1A2 ALDH1A3 ALDH1L2 ALDH3A1 ALKAL1 ALKAL2 ALKBH6 ALOX12B ALOX5 ALPL ALX1 ALX3 ALX4 AMDHD2 AMER2 AMH AMIGO3 AMN AMZ1 ANG ANGPT4 ANGPTL4 ANK1 ANKDD1A ANKK1 ANKLE1 ANKMY1 ANKRD24 ANKRD29 ANKRD34A ANKRD34B ANKRD45 ANKRD53 ANKS1B ANO1 ANXA2R AOX1 AP1M2 AP3B2 APBA2 APBB1IP APC2 APCDD1 APCDD1L APLP1 APRT AQP4 AQP5 ARAP1 ARB2A ARHGAP20 ARHGAP22 ARHGAP27 ARHGAP31 ARHGAP35 ARHGAP45 ARHGEF25 ARHGEF26 ARHGEF4 ARL10 ARL5C ARL9 ARPC1B ARSG ART5 ARTN AS3MT ASCL2 ASCL4 ASIC2 ASIC4 ASPG ASPNAT ASS1 ASTN2 ATCAY ATF3 ATG9B ATL1 ATOH1 ATOH8 ATP11A ATP12A ATP1B2 ATP2A1 ATP2B2 ATP5MC2 ATP6V1C2 ATP8B2 ATPAF1 AUTS2 AVP B3GALNT1 B3GALT4 B3GAT2 B3GNT2 B3GNT3 B3GNT4 B3GNT7 B3GNT9 B4GALNT1 B4GALNT2 B4GALNT3 BAALC BAG2 BAHCC1 BAIAP3 BARHL1 BARHL2 BARX2 BASP1 BATF3 BBC3 BCAN BCAT1 BCAT2 BCL11A BCL11B BCL6 BCL6B BCOR BEAN1 BEND4 BEST2 BEST4 BFSP1 BHLHA9 BHLHE41 BHMT2 BICDL2 BIK BMAL1 BMAL2 BMP2 BMP6 BMP8A BMP8B BMPER BNC1 BOC BOLL BORCS8-MEF2B BSCL2 BST1 BTG4 BTN1A1 C10orf53 C11orf91 C12orf42 C12orf56 C14orf39 C17orf107 C1QL1 C1QL2 C1QL4 C1QTNF1 C1QTNF12 C1QTNF2 C1QTNF5 C1orf94 C2CD4B C2CD4C C2CD4D C3orf18 C3orf62 C5orf52 C6orf141 C9orf50 CA3 CA4 CA7 CA9 CABCOCO1 CABIN1 CABP7 CABYR CACNA1B CACNA1D CACNA1E CACNA1G CACNA1H CACNA1I CACNA2D2 CACNG6 CACNG8 CALCA CALCB CALHM2 CALHM6 CALY CAMK1D CAMK2N2 CAMKK1 CAMKV CAND2 CAPN12 CARMIL2 CARNS1 CASKIN1 CASR CASZ1 CATIP CATSPERE CATSPERZ CAV1 CAVIN1 CBARP CBLC CBLN4 CBS CBX6 CBX8 CCDC102A CCDC13 CCDC170 CCDC181 CCDC184 CCDC33 CCDC61 CCDC78 CCDC81 CCK CCL28 CCN2 CCNA1 CCND1 CCNP CCR10 CD109 CD164L2 CD1D CD200 CD247 CD302 CD34 CD38 CD40 CD72 CD8A CDC25B CDC42EP5 CDCA7L CDH23 CDH3 CDHR1 CDK5R2 CDKN1C CDKN2A CDO1 CDX2 CDYL CEBPA CELF2 CELF4 CELF5 CELF6 CELSR1 CELSR3 CEND1 CENPV CEP41 CERKL CES4A CFAP100 CFAP144 CFAP20DC CFAP276 CFAP300 CFAP65 CFAP73 CFAP77 CFAP90 CFD CGAS CGB7 CH25H CHAT CHCT1 CHD5 CHLSN CHODL CHRM2 CHRNB1 CHRNB4 CHRNE CHST1 CHST2 CHST6 CHST8 CIDEA CILP2 CIMAP1B CIMAP3 CIMIP1 CIMIP2C CITED4 CKB CKM CLCN1 CLDN11 CLDN23 CLDN3 CLDN5 CLDN6 CLEC14A CLEC2L CLEC4G CLHC1 CLIC5 CLIC6 CLMB CLMP CLSTN1 CLXN CLYBL CMPK2 CMTM3 CNGB1 CNIH2 CNIH3 CNMD CNNM1 CNPY1 CNR1 CNRIP1 CNTFR CNTN1 CNTN4 CNTNAP1 COCH COL11A2 COL12A1 COL14A1 COL16A1 COL18A1 COL1A1 COL21A1 COL23A1 COL24A1 COL25A1 COL26A1 COL2A1 COL6A2 COL7A1 COL9A1 COL9A2 COL9A3 COLGALT2 COMP CORIN CORO1A CORO2B CORO6 COX6B2 COXFA4L2 CPAMD8 CPLX1 CPNE5 CPNE8 CPNE9 CPT1C CPXM1 CPZ CR1 CR1L CR2 CRABP2 CRACDL CRACR2A CRACR2B CRCT1 CREB3L1 CRHBP CRHR1 CRHR2 CRIP1 CRIP3 CRMP1 CRTAC1 CRYBA2 CRYGN CRYM CSGALNACT1 CSMD2 CST6 CTF1 CTHRC1 CTNNA2 CTSA CTSF CTSV CXCL1 CXCL12 CXCL2 CXCL5 CXCL6 CXCR4 CYB5R2 CYGB CYP11A1 CYP1A1 CYP1B1 CYP24A1 CYP26A1 CYP26B1 CYP26C1 CYP27A1 CYP27B1 CYP2A13 CYP2A6 CYP2F1 CYP2S1 CYTL1 DAB1 DAB2IP DACT1 DAW1 DBX1 DBX2 DCC DCHS1 DDN DDX25 DEPDC7 DERL3 DES DEUP1 DGKA DGKG DGKI DGKZ DHH DIDO1 DIO3 DIPK1C DIXDC1 DKK1 DKK3 DLEC1 DLEU7 DLG4 DLGAP1 DLGAP3 DLK1 DLK2 DLL1 DLL3 DLL4 DLX1 DLX2 DLX4 DLX5 DMGDH DMRT1 DMRT3 DMRTA2 DNAH10 DNAJA4 DNAJC22 DNAJC6 DNASE1L2 DNER DNMT3A DOC2A DOC2B DOCK1 DOCK2 DOCK8 DOK1 DOK5 DOK7 DPF1 DPF3 DPP10 DPP4 DPP6 DPYS DPYSL4 DPYSL5 DRAXIN DRC1 DRC11 DRC5 DRD1 DRD4 DRD5 DSC2 DSC3 DSCAM DSCAML1 DTX1 DUOX1 DUOX2 DUOXA1 DUOXA2 DUSP1 DUSP15 DUSP26 DUSP4 DUSP8 DYDC1 DYDC2 DYNLT5 DYSF DZIP1 E2F8 EBF1 EBF4 ECE1 ECE2 ECEL1 ECRG4 EEF1A2 EFCAB13 EFCC1 EFEMP2 EFNA3 EFS EGFLAM EGR2 EGR3 EHBP1L1 EHD3 EID3 EIF4E3 ELAPOR1 ELAVL3 ELAVL4 ELFN2 ELOVL3 ELOVL4 EMILIN1 EMILIN2 EML1 EML3 EML6 EN1 EN2 ENAH ENTPD3 EPB41L3 EPHA10 EPHA4 EPHX3 EPO EPOP EPOR ERBB4 ERICH1 ERN2 ERO1B ESAM ESPN ESR2 ESRRB ESRRG ETNK2 ETNPPL ETV1 ETV2 ETV7 EVA1C EVX1 EVX2 EXD3 EYA4 F12 F2R FABP5 FADS1 FADS2 FAIM2 FAM110A FAM110B FAM110D FAM131B FAM135B FAM162B FAM163A FAM169A FAM184B FAM20A FAM3B FAM43A FAM53A FAM78A FAM78B FAT4 FBLL1 FBLN1 FBLN2 FBLN5 FBLN7 FBN1 FBN2 FBP1 FBRSL1 FBXL16 FBXL8 FBXO2 FBXO27 FBXO39 FBXO44 FBXO6 FCRLB FEV FEZ1 FEZF2 FGF11 FGF12 FGF18 FGF19 FGF22 FGF3 FGF8 FGFR3 FGFRL1 FGR FHL2 FHOD1 FIBCD1 FIGLA FIGN FJX1 FKBP11 FKBP1B FKBP5 FLI1 FLNC FLRT2 FLT4 FMNL1 FN1 FNBP1 FNDC1 FNDC11 FNDC4 FOSB FOXA1 FOXA2 FOXB2 FOXC2 FOXD2 FOXD3 FOXE1 FOXE3 FOXF1 FOXG1 FOXI2 FOXI3 FOXL2 FOXL2NB FOXN3 FOXN4 FOXQ1 FREM3 FRZB FSCN1 FSCN2 FST FSTL4 FUOM FUT2 FUT4 FZD10 FZD2 FZD7 GABBR1 GABRA4 GABRG3 GAD1 GADL1 GAL GAL3ST3 GALC GALNT16 GALNT17 GALNT6 GALNT9 GALR2 GALR3 GAP43 GAPDHS GAREM2 GARIN5B GAS2 GASK1A GATA4 GATA5 GATM GBGT1 GBX1 GBX2 GCK GCM2 GCOM1 GDA GDAP1L1 GDF1 GDF6 GDF7 GDNF GEM GFAP GFI1 GFPT2 GFRA1 GFRA2 GFRA3 GGH GIPC2 GIPR GJA3 GJA4 GJB2 GJB3 GJB6 GJD3 GLI3 GLT1D1 GMDS GNA14 GNAL GNAO1 GNE GNG13 GNG4 GNG7 GNMT GPC1 GPC2 GPC5 GPER1 GPM6A GPM6B GPR135 GPR137B GPR150 GPR153 GPR158 GPR27 GPR62 GPR68 GPSM1 GPX7 GRAMD2A GRB10 GREB1L GREM1 GRHL2 GRHL3 GRIA4 GRID1 GRIK2 GRIK5 GRIN1 GRIN2C GRIN2D GRM1 GRM2 GRM5 GRM7 GRM8 GRP GSC GSC2 GSDMD GSDME GSTM2 GTF2H4 GTF2IRD1 GUCY2D GYPC H1-0 H1-5 H2BC18 H2BC3 H2BC9 H3C1 H3C11 H3C12 H3C3 H3C7 H4C1 H4C12 H4C13 H4C6 HAAO HAGHL HAND1 HAND2 HAP1 HAPLN1 HAPLN2 HAPLN3 HAPSTR1 HAS1 HAS2 HAS3 HBA1 HBA2 HBM HCK HCN4 HCRTR1 HECW1 HENMT1 HERC5 HES2 HES4 HES5 HES7 HEY1 HEY2 HEYL HFE HFM1 HHEX HHIP HHIPL1 HIC1 HIF3A HIVEP3 HJV HLA-A HLA-DPB1 HLA-DQB1 HLA-F HLA-G HLCS HLX HMCN1 HMGCLL1 HMOX2 HMX2 HMX3 HOATZ HOPX HORMAD2 HOXA13 HOXA4 HOXA5 HOXB13 HOXC11 HOXC13 HOXD12 HOXD13 HPCA HPCAL4 HPDL HPGD HPN HPSE2 HR HRK HS3ST2 HS3ST3A1 HS3ST3B1 HS3ST4 HS3ST6 HS6ST3 HSD11B1L HSF4 HSPA12B HSPA1A HSPA1L HSPB6 HTATIP2 HTR1B HTR4 HTR6 HTR7 HTRA1 HTRA3 ICAM1 ICAM4 ICAM5 ID4 IDUA IFFO1 IFI30 IGDCC3 IGF2 IGF2BP1 IGFBP1 IGFBP2 IGFBP3 IGFBP4 IGFBP5 IGFBP6 IGLON5 IGSF22 IGSF9 IGSF9B IHH IHO1 IKZF1 IL10RA IL12B IL12RB2 IL17D IL17RC IL17RE ILDR2 INA INAVA INHBB INKA2 INO80B INS-IGF2 INSC INSM1 INSRR INSYN2A IQSEC1 IRAK2 IRAK3 IRF4 IRF8 IRS1 IRX1 IRX3 IRX6 ISL1 ISL2 ISLR2 ISM1 ISYNA1 ITGA2B ITGA4 ITGAM ITPKA ITPKB ITPRIPL1 JAK3 JAKMIP1 JAM2 JAM3 JDP2 JHY JPH4 JSRP1 JUNB KANK3 KANK4 KAZALD1 KBTBD11 KCNA3 KCNA5 KCNA6 KCNAB3 KCNB2 KCNC3 KCNC4 KCND3 KCNE3 KCNG1 KCNH2 KCNH3 KCNH4 KCNIP3 KCNJ10 KCNJ12 KCNJ3 KCNJ5 KCNJ9 KCNK12 KCNK13 KCNK15 KCNK17 KCNK4 KCNQ2 KCNQ4 KCNQ5 KCNS1 KCNS2 KCNS3 KCTD15 KDM2A KDM2B KHK KIAA1217 KIAA1549 KIAA1614 KIAA1755 KIF17 KIF19 KIF1A KIF21B KIF26A KIF5A KIFC2 KIRREL2 KISS1R KIT KL KLB KLC2 KLF15 KLF2 KLHL1 KLHL14 KLHL23 KLHL35 KLK10 KLRG2 KMT5A KREMEN1 KREMEN2 KRT7 KRT86 KY LAMA1 LAMA4 LAMP3 LAMP5 LAYN LBH LBX1 LBX2 LDAH LDB3 LDLRAD4 LEF1 LEPR LGR5 LGR6 LHB LHCGR LHFPL2 LHX2 LHX3 LHX4 LHX5 LHX6 LHX8 LHX9 LIMD2 LIME1 LIMS2 LINGO1 LINGO3 LMO1 LMO2 LMTK3 LMX1A LMX1B LOC728392 LOC728743 LOX LOXL2 LOXL3 LOXL4 LPAR2 LPAR3 LPL LRAT LRFN2 LRP2 LRRC2 LRRC20 LRRC32 LRRC4 LRRC43 LRRC45 LRRC56 LRRC71 LRRC8C LRRC8D LRRFIP1 LRRK1 LRRN1 LRRTM1 LTB LTBP2 LTBP4 LTK LVRN LY75 LYNX1 LYPD1 LYPD3 LYPD5 M1AP MACROD1 MAD2L2 MADCAM1 MAEA MAFB MAFG MAGI1 MAGI2 MAL MALL MAML3 MAP10 MAP1B MAP1LC3A MAP6 MAP6D1 MAPK11 MAPK12 MAPK15 MAPK8IP1 MAPT MARCHF10 MARCHF11 MARCKSL1 MARVELD1 MAST1 MAST3 MATK MATN3 MATN4 MCF2L2 MCHR2 MCOLN2 MCOLN3 MDFI MDGA1 MDGA2 MDK MEDAG MEF2B MEGF10 MEGF11 MEGF6 MEI1 MEIOB MEIOC MEIS2 MELTF MESP2 METTL24 MEX3B MFAP2 MFRP MFSD2A MFSD2B MGA MGARP MGAT5B MICAL1 MINAR1 MIXL1 MKX MLLT1 MLNR MLXIPL MME MMP11 MMP15 MMP17 MMP23B MMP28 MMP9 MN1 MNX1 MOGAT1 MOGAT3 MOS MOXD1 MPP2 MPPED2 MPV17L MRC2 MRGBP MRGPRF MROH6 MSANTD4 MSI1 MSI2 MSRA MSRB3 MST1R MSX1 MT1A MT1E MT1G MT1M MT3 MTA2 MTCL3 MTMR7 MTNR1A MX1 MXRA5 MYADM MYCBPAP MYCN MYH14 MYO15B MYO3A MYOCD MYOD1 MYOZ3 MZF1 N4BP2L1 NAAA NACAD NAGS NALCN NAPRT NAT14 NAT16 NAV2 NBEA NBEAL2 NBL1 NCALD NCAM2 NCKIPSD NCR3LG1 NDNF NDRG2 NDRG4 NEFM NELL1 NES NEURL1 NEURL2 NEURL3 NEUROD2 NEUROG1 NFASC NFATC1 NFATC4 NFIL3 NFIX NFKBID NGB NGF NGFR NHLH2 NIBAN1 NID1 NID2 NINJ2 NINL NIPAL4 NIPSNAP1 NKAIN3 NKAIN4 NKAPL NKPD1 NKX1-2 NKX2-1 NKX2-2 NKX2-3 NKX2-5 NKX2-6 NKX2-8 NKX3-2 NKX6-2 NLGN4X NMB NME3 NMNAT2 NMRAL1 NMRK2 NMUR1 NODAL NOL4 NOS2 NOTCH3 NOTO NOTUM NOX4 NOX5 NPAS1 NPB NPBWR1 NPHS1 NPHS2 NPM2 NPR1 NPR3 NPW NPY5R NR1I2 NR2E1 NR3C1 NR4A3 NR5A2 NRG1 NRGN NRL NRP2 NRROS NRSN1 NRSN2 NRTN NRXN1 NRXN2 NSD1 NSG1 NSUN7 NT5C1A NT5DC2 NTF3 NTN1 NTN3 NTNG1 NTNG2 NTRK1 NTRK2 NTSR1 NXNL2 NXPH1 NXPH2 NXPH3 NYAP1 NYNRIN OBSCN OCA2 ODAD3 OLFML2A OLIG1 OLIG2 OLIG3 ONECUT1 ONECUT2 OPCML OPRK1 OSBP2 OSBPL10 OSBPL3 OSBPL5 OSCAR OSR1 OSR2 OTOF OTOP2 OTOP3 OTP OTX1 OTX2 OVOL1 OVOL2 OXT OXTR P2RX5 P2RX6 P2RY1 P2RY2 P2RY6 PACS2 PACSIN1 PACSIN3 PADI2 PAK6 PALD1 PALLD PAMR1 PANX2 PAPLN PAQR6 PAQR9 PARM1 PAX2 PAX3 PAX5 PAX6 PAX7 PAX9 PCDH10 PCDHA1 PCDHA10 PCDHA11 PCDHA12 PCDHA13 PCDHA2 PCDHA3 PCDHA4 PCDHA5 PCDHA6 PCDHA7 PCDHA8 PCDHA9 PCDHAC1 PCDHGA1 PCDHGA10 PCDHGA11 PCDHGA12 PCDHGA2 PCDHGA3 PCDHGA4 PCDHGA5 PCDHGA6 PCDHGA7 PCDHGA8 PCDHGA9 PCDHGB1 PCDHGB2 PCDHGB3 PCDHGB4 PCDHGB5 PCDHGB6 PCDHGB7 PCOLCE2 PCP4L1 PCSK1 PCSK2 PCSK9 PCYOX1L PDE1C PDE4C PDE4D PDE8B PDGFD PDGFRA PDLIM2 PDLIM3 PDPN PDX1 PELI3 PER1 PET117 PFKP PFN3 PGF PGLYRP2 PHACTR3 PHETA2 PHF11 PHF19 PHF21B PHLDA2 PHLDB3 PHOSPHO1 PHOX2A PHOX2B PHYHIP PIDD1 PIEZO2 PIF1 PIK3AP1 PIMREG PIP5KL1 PITPNM3 PITX1 PITX2 PITX3 PKHD1L1 PKIB PKNOX2 PKP1 PLA2G7 PLA2R1 PLAAT3 PLAAT5 PLAC8 PLAU PLAUR PLBD1 PLCD1 PLCXD3 PLEC PLEK2 PLEKHG2 PLEKHG4 PLEKHG6 PLEKHO1 PLIN1 PLIN2 PLIN5 PLK5 PLLP PLPP2 PLPPR1 PLPPR3 PLPPR5 PLTP PLVAP PLXDC1 PLXNA4 PLXNC1 PLXND1 PMP22 PNMA2 PNMA8B PNMT PNPLA5 PODN POGLUT3 POMC POPDC1 POU2AF3 POU3F1 POU3F2 POU4F1 POU4F3 POU6F2 PPDPF PPFIA3 PPM1M PPP1R13L PPP1R14A PPP1R16B PPP1R1B PPP1R36 PPP1R3G PPP2R2B PRAC1 PRAC2 PRDM11 PRDM12 PRDM14 PRDM16 PRDM6 PRDM8 PRELID3A PREX1 PRKAR1B PRKG1 PROK2 PROM1 PRPH PRR15 PRR16 PRR18 PRR5 PRR7 PRRT1 PRRT2 PRRT3 PRSS27 PRSS3 PRSS33 PRSS36 PRTFDC1 PRTN3 PRX PRXL2A PSD PSD3 PSTPIP2 PTCH1 PTCH2 PTCHD4 PTF1A PTGDR PTGER4 PTGS2 PTH2R PTPRB PTPRJ PTPRM PTPRN PTPRN2 PTPRO PTPRS PTPRU PTX3 PUS3 PVALB PWWP2B PXDC1 PXDN PXMP4 PYCARD PYDC1 PYGL PYY QPCT QRFPR RAB11FIP4 RAB1B RAB31 RAB37 RAB42 RAC3 RAI1 RALYL RAMP2 RAMP3 RAP1GAP RAPGEF4 RAPGEFL1 RARA RARG RARRES1 RARRES2 RASD2 RASGEF1A RASGRF2 RASGRP2 RASGRP4 RASL10A RASL10B RASL12 RASSF2 RASSF5 RAX RBM24 RBP1 RBP4 RBP7 RBPMS2 RCSD1 RET RETREG1 RFTN1 RFX4 RFX8 RGCC RGL3 RGMA RGMB RGS10 RGS11 RGS16 RGS20 RGS22 RGS7BP RGS9BP RHCG RHOBTB1 RHOQ RHOU RHOV RIIAD1 RIMS2 RIMS3 RIN3 RINL RIPOR1 RIPOR2 RIPPLY2 RIPPLY3 RNASE4 RND2 RNF123 RNF157 RNF175 RNF220 RNF39 RNLS ROBO1 ROBO2 ROBO3 RPGRIP1 RPL26L1 RPL39L RPP25 RPRM RPRML RPS6KA2 RPS6KL1 RRAD RSPH9 RSPO1 RSPO3 RSPO4 RTBDN RTN1 RTN4RL1 RTN4RL2 RUNDC3A RUNX1 RUNX2 RUNX3 RUSC1 RYR1 SAMD11 SAMD14 SARM1 SATB2 SBSPON SCAND3 SCARA3 SCARB1 SCARF1 SCARF2 SCD SCGB3A1 SCNN1A SCRT2 SCTR SCUBE2 SCUBE3 SEC14L5 SEC31B SECTM1 SELENOV SEMA7A SEPTIN4 SEPTIN5 SEPTIN9 SERHL2 SERP2 SERPINB9 SEZ6L2 SFMBT1 SFMBT2 SFRP1 SFRP2 SFRP4 SFRP5 SFXN5 SGIP1 SGK1 SH2D2A SH2D3A SH2D5 SH3PXD2A SH3RF3 SHANK1 SHC3 SHC4 SHE SHF SHH SHISA3 SHISA7 SHISAL2A SHOX2 SIGIRR SIM2 SIX1 SIX2 SIX3 SIX4 SIX6 SKIDA1 SKOR1 SLC10A4 SLC11A1 SLC12A4 SLC12A5 SLC12A8 SLC13A5 SLC15A1 SLC16A1 SLC16A11 SLC16A12 SLC16A6 SLC16A9 SLC17A7 SLC17A9 SLC18A2 SLC18A3 SLC19A3 SLC1A4 SLC1A5 SLC22A16 SLC22A17 SLC22A3 SLC22A4 SLC24A3 SLC26A4 SLC26A5 SLC2A10 SLC2A2 SLC2A9 SLC30A10 SLC30A2 SLC30A3 SLC34A2 SLC35F1 SLC35F3 SLC35G2 SLC37A2 SLC38A3 SLC39A8 SLC43A1 SLC43A3 SLC45A3 SLC46A2 SLC46A3 SLC47A1 SLC4A8 SLC5A5 SLC5A7 SLC5A8 SLC60A1 SLC67A1 SLC6A1 SLC6A11 SLC6A20 SLC6A3 SLC6A4 SLC6A9 SLC7A14 SLC7A4 SLC8A2 SLC9A3 SLC9A5 SLC9B2 SLCO5A1 SLFN11 SLIT3 SLITRK5 SMAGP SMARCD3 SMIM43 SMOC2 SMOX SMPD3 SMPDL3A SMTN SNAP91 SNCA SNCAIP SNCB SND1 SNED1 SNPH SNRPF SNTA1 SNTG2 SNX22 SNX31 SNX32 SOBP SOCS2 SORBS3 SORCS3 SOST SOX1 SOX11 SOX12 SOX17 SOX18 SOX7 SOX8 SP5 SP9 SPAG17 SPAG6 SPATA18 SPATA32 SPDYA SPEF1 SPEG SPHK1 SPMIP5 SPMIP8 SPOCK1 SPOCK2 SPON1 SPON2 SPPL3 SPRED3 SPRN SPRY4 SPTBN4 SQSTM1 SRCIN1 SRD5A2 SRRM3 SSC4D SSTR1 SSTR2 SSTR4 ST3GAL2 ST6GALNAC2 ST8SIA1 ST8SIA2 ST8SIA3 ST8SIA4 ST8SIA5 STAC2 STAC3 STAG3 STAP2 STAT5A STK32B STMN1 STMN3 STOM STOX2 STX2 STXBP6 SULF2 SUN1 SUSD4 SV2C SYCE1L SYCN SYCP2L SYN2 SYNC SYNDIG1 SYNE4 SYNGR3 SYNJ2 SYNM SYNPO2L SYPL2 SYT11 SYT12 SYT15 SYT2 SYT7 SYT9 SYTL1 TAC1 TACC1 TACR1 TAFA2 TAMALIN TAPBP TBKBP1 TBR1 TBX1 TBX15 TBX20 TBX21 TBX3 TBX4 TBX5 TBX6 TBXA2R TBXT TCEA3 TCF7 TCF7L1 TCHH TDRD10 TDRD5 TEKT2 TEKT3 TEKTL1 TENM4 TENT5B TESMIN TET1 TET2 TEX14 TF TFAP2B TFAP2E TFPI2 TFR2 TGFB1I1 TGFB2 TGFBI TGM2 THAP4 THBD THBS4 THEMIS2 THNSL2 THRB THSD1 THY1 TIAM1 TICAM2 TIMP2 TIPE3 TLCD3B TLE3 TLE4 TLL1 TLL2 TLR2 TLX1 TLX2 TLX3 TM6SF1 TM6SF2 TM7SF2 TMC4 TMC5 TMCC2 TMED7-TICAM2 TMEFF1 TMEFF2 TMEM106A TMEM108 TMEM121 TMEM130 TMEM132C TMEM143 TMEM145 TMEM163 TMEM171 TMEM176A TMEM176B TMEM178A TMEM200B TMEM220 TMEM229A TMEM240 TMEM42 TMEM45A TMEM52 TMEM59L TMEM74 TMEM79 TMEM98 TMIE TNFRSF10A TNFRSF10C TNFRSF11A TNFRSF13C TNFRSF18 TNFSF11 TNNC2 TNNI3 TNS3 TNXB TOMM20L TOX TOX2 TOX3 TP53INP2 TP73 TPM1 TPM2 TPM4 TPPP TPPP3 TRABD2A TRADD TRANK1 TRH TRIL TRIM17 TRIM31 TRIM32 TRIM36 TRIM45 TRIM54 TRIM65 TRIM67 TRIM7 TRIM71 TRIM72 TRIM9 TRPA1 TRPC3 TRPC4 TRPC6 TRPV3 TRPV4 TSHZ2 TSHZ3 TSLP TSPAN2 TSPEAR TSPYL5 TSSK3 TTBK1 TTC23L TTC39A TTC9B TTI2 TTLL6 TTYH2 TUB TUBA8 TUBB2B TUBB3 TUBB6 TWIST1 TXNRD1 TYMP UBE2E1 UBE2E2 UCN UCP1 UHRF1 ULBP1 ULBP2 UNC5A UNC5B UNC5C UNC5D UNCX UPK3A USH1C USH1G USP2 USP4 USP44 UST VANGL2 VARS2 VASH2 VAX1 VAX2 VENTX VEPH1 VGF VGLL2 VILL VIPR1 VIPR2 VSIR VSTM4 VSTM5 VSX1 VSX2 VTN VWA2 VWA3B VWA5B1 VWA5B2 VWC2 VWCE WBP1 WDR54 WDR86 WIF1 WNK2 WNK4 WNT1 WNT10A WNT2 WNT2B WNT3 WNT3A WNT5A WNT6 WNT7A WNT7B WNT9A WNT9B WRAP73 WT1 WTIP WWC2 XKR5 XKR6 XKR7 XKR8 YBEY YBX2 YPEL4 ZAR1 ZBED3 ZBTB22 ZBTB38 ZC3H12D ZDHHC22 ZDHHC24 ZFP3 ZFP42 ZFP64 ZFP69 ZFP90 ZFPM1 ZFPM2 ZFYVE28 ZIC1 ZIC4 ZIC5 ZIK1 ZKSCAN7 ZMIZ1 ZMYM2 ZMYND10 ZNF114 ZNF132 ZNF135 ZNF141 ZNF154 ZNF177 ZNF215 ZNF232 ZNF233 ZNF296 ZNF334 ZNF382 ZNF385A ZNF385B ZNF418 ZNF454 ZNF469 ZNF529 ZNF575 ZNF660 ZNF662 ZNF671 ZNF814 ZNF844 ZNF853 ZNF860 ZNF875 ZP3 ZSCAN1 ZSCAN12 ZSCAN30 ZSWIM2 ZYG11A
Column: pone.0278108.s003.xlsx-Genes_with_2_probes-Genes_2_probes
Caption: and shelves probes (4,982/153,784), and 0.97% of the probes in non-CpG (Other) regions (1,634/167,862) (**S3 Table**)  Tumor-specific hypermethylation probes identified in the HLRCC tumors.(XLSX)  Click here for additional data file

Genes (342): ABAT ACCS ACOT12 ACOT4 ACSL6 ACSS3 ADAM33 ADCY4 AGMAT AGTR1 AKAP12 AKAP19 AKR7A3 ALDH3A1 AMN ANK1 ANKRD53 APCDD1L AQP5 ARL10 ART5 ASCL4 ASPG ASS1 ATOH8 ATP12A ATP1B2 ATP6V1C2 B3GALT4 BHMT2 BST1 C12orf56 C2CD4B C3orf18 C9orf50 CA4 CABCOCO1 CACNA1E CAND2 CAPN12 CASR CBLC CCDC13 CCN2 CD164L2 CDKN1C CDO1 CFAP90 CHD5 CHODL CITED4 CKB CLDN23 CLDN5 CLDN6 CLIC5 CNTFR CNTN1 COL9A2 CORO2B CPAMD8 CRABP2 CRHBP CRIP1 CRIP3 CTSF CXCL1 CXCL12 CXCL2 CYB5R2 CYP11A1 CYP24A1 DDN DDX25 DLK1 DMGDH DNAJA4 DPP4 DPP6 DPYS DRC11 DSC2 DUOXA2 DUSP15 DUSP26 DZIP1 ECRG4 EFEMP2 EFS EHD3 EPHX3 ESPN ESRRG ETNK2 ETV2 FAM184B FBLN5 FBP1 FBXO27 FBXO6 FGF22 FGFR3 FKBP1B FOXD3 FOXI2 FOXN4 FOXQ1 FRZB FST FSTL4 GABRA4 GAL3ST3 GALC GASK1A GATA5 GATM GDNF GIPC2 GJA3 GNA14 GRHL2 GRIK2 GRM5 GSTM2 HAAO HECW1 HERC5 HES4 HFM1 HHIP HIF3A HMGCLL1 HMX2 HORMAD2 HPCAL4 HPGD HPN HS6ST3 HSPA12B HSPB6 HTATIP2 IGF2BP1 IGFBP1 IGFBP2 IGFBP5 IGSF22 IGSF9 IHH INSRR ITGA2B JPH4 KANK4 KCNH2 KCNJ10 KCNQ4 KHK KIF17 KIRREL2 KIT KL KLF15 KLF2 KRT7 KY LGR6 LHCGR LIMS2 LPL LRRC2 LRRC4 LRRC43 LTK MAGI2 MAP1LC3A MAP6 MAPK11 MAPK12 MAPK15 MARCHF10 MCOLN3 MEGF10 MME MOGAT1 MPP2 MPPED2 MPV17L MRGPRF MSRA MT1A MT1E MT1G MT1M MT3 MTNR1A MX1 MYCBPAP MYCN MYH14 MYOZ3 NAAA NACAD NAGS NCALD NDRG2 NES NEURL3 NFASC NFATC4 NGF NINL NIPSNAP1 NKAPL NPHS1 NPHS2 NPR1 NPR3 NR2E1 NRGN NSUN7 NT5C1A NTF3 NTNG1 NTRK1 NXNL2 NXPH2 OVOL1 OXT PAK6 PARM1 PCDH10 PCOLCE2 PHYHIP PITX3 PKP1 PLA2R1 PLBD1 PLIN2 PLIN5 PNMT PPP1R14A PPP1R16B PPP2R2B PRDM16 PRSS3 PRTFDC1 PRX PTGER4 PTPRO PVALB PXMP4 QRFPR RALYL RAMP3 RARRES2 RBM24 RBP4 RBPMS2 RHCG RNASE4 RND2 RNLS RPL39L RPRM RPS6KL1 RRAD SCTR SCUBE3 SERP2 SFRP1 SHISA3 SIGIRR SLC15A1 SLC16A11 SLC16A9 SLC19A3 SLC5A7 SLC5A8 SLC6A3 SLC6A4 SLC7A14 SMAGP SOCS2 SORCS3 SOST SPAG17 SPATA18 SPMIP5 SPOCK2 SSTR1 ST6GALNAC2 ST8SIA5 STAC2 STAT5A STK32B SYPL2 SYT9 TACR1 TAMALIN TBXA2R TCEA3 TCF7L1 TDRD5 TEKT2 TENT5B TFAP2B THNSL2 TM6SF2 TMEM106A TMEM200B TMEM220 TMEM42 TMEM52 TMIE TNNC2 TOX TP53INP2 TRIM32 TRIM71 TRIM72 TRPV4 TSPAN2 TSPYL5 TTBK1 UNC5D UPK3A USH1C USP2 VEPH1 VILL VIPR1 VIPR2 VWA5B1 WNK4 WNT3 WT1 ZNF154 ZNF334 ZNF385B ZNF662 ZNF671 ZNF853 ZSCAN1
Column: pone.0278108.s003.xlsx-Downregulated_Genes-Downregulated_genes_0_6667

Paper: PMC9714951
